Gene lists read by software from the paper's tables and supplementary files (Rummagene). Names were converted to human gene symbols, whatever the organism studied; row order is not kept.

Genes (22): BAX, BNIP3, BNIP3L, COX4I1, CS, CYBB, DNM1L, FUNDC1, GABARAPL1, HADH, HK2, MAP1LC3A, MAP1LC3B, NOX4, NRF1, OPTN, PINK1, PRKN, RPL13A, SLC2A1, SQSTM1, XDH
Column: 43032_2021_464_MOESM4_ESM.docx-0-Target
Caption: 4.4 μl of **1**  (DOCX 50 kb)

Genes (11): BNIP3, BNIP3L, DNM1L, FUNDC1, GABARAPL1, HK2, MAP1LC3B, NRF1, PINK1, PRKN, SQSTM1
Column: 43032_2021_464_MOESM4_ESM.docx-1-Target
Caption: 4.4 μl of **1**  (DOCX 50 kb)

Paper: PMC8289780
